Paper: PMC8203323
Source: Rummagene, which extracts columns of genes from supplementary tables. Genes are given as human symbols even where the study used another organism, and not in the table's order.

Column: Table_2.XLSX-Cluster_2-GO_term_enrichment_analysis_of_Cluster_2
Caption: BP terms relating to metabolic processes and mitochondrial functions were enriched at this level (**Supplementary Table 2**)  GO term enrichment analysis for selected clusters  Click here for additional data file
Genes (185): AARS2, ABCD3, ABHD15, ACAD9, ACAT1, AGT, AK2, AMIGO3, ANAPC5, ANKRD55, ANLN, APEX2, APOBEC3B, ARL6IP6, ASF1B, ATPAF1, B3GALNT2, BIRC5, BLM, BRD3, CCNB1, CCNF, CD1D, CD38, CDAN1, CDK2, CENPU, CEP78, CHAF1B, CHEK1, CHST10, CIT, CNTLN, CPSF3, CUL1, CXCR4, DDB2, DENND1A, DGAT2, DGCR8, DIS3L, DNA2, DNAJC9, DSCC1, DTL, DZIP1L, E2F1, ECH1, EDC4, EDEM1, EMP2, ERCC6L, EXO1, EZH2, FAAP24, FANCC, FANCI, FANCM, FBXO34, FBXO4, FIGNL1, FIRRM, FOXRED2, GINS2, GINS4, GPSM2, H2AZ1, H2AZ2, HAUS5, HIRIP3, HMGB1, HSPA14, HYLS1, ICMT, INTS7, IQCB1, IRAK3, KBTBD7, KIF18B, KIF23, KIF2C, LIMK2, LIN54, LPCAT1, MACROH2A2, MAD2L1, MAP3K6, MAP4K1, MCM10, MCM2, MCM3, MCM4, MCM6, MCM7, MELK, MEST, MMS22L, MRM2, MS4A4E, MSH2, MSH6, MTFR2, MTMR1, NCAPG, NEIL3, NIPAL3, NOCT, NUP107, NUP205, NUP210, PAK4, PASK, PCNA, PDS5B, PI4K2B, PIGB, PLK1, POLD1, POLD3, POLH, PREX1, PRIM2, PRIMPOL, PSRC1, RAB23, RAD51, RAD51C, RAD54B, RANBP1, RBBP7, RET, REV3L, REXO5, RFC2, RFWD3, RIBC2, RMI2, RRM1, RUSC1, SELPLG, SF3A2, SF3A3, SFXN1, SIN3A, SKP2, SLAIN1, SLC25A35, SLC27A2, SLC2A9, SLC35E2B, SLC40A1, SLC44A1, SMC1B, SSH3, SSX2IP, SUV39H1, TADA1, TBX4, TDRD7, TEX51, TICRR, TIMELESS, TIPIN, TJP2, TMEM107, TMX1, TOE1, TOR3A, TOX2, TSEN15, TSPAN3, TTK, TYMS, WDHD1, WDR49, WDR76, WEE1, WNT7B, XRCC3, ZBTB33, ZNF22, ZNF367, ZNF503, ZNF519, ZNF639

Column: Table_2.XLSX-Cluster_19-GO_term_enrichment_analysis_of_Cluster_19
Genes (14): BUB1B, C1orf56, CACNB1, CAV1, CLTCL1, DTX3, ELFN2, ESPL1, KCNN1, KIT, NAA40, OXCT1, PLS1, TCEA2
